Paper: PMC6141009
Gene lists read by software from the paper's tables and supplementary files (Rummagene). Names were converted to human gene symbols, whatever the organism studied; row order is not kept.

Column: NIHMS77774-supplement-Sup_Table_1.xlsx-Venn_diagram-Unnamed_3; NIHMS77774-supplement-Source_Data_Fig__1.xlsx-Fig_1a-Unnamed_1
Caption: a hemizygous BRCA1 frameshift mutation. The gene-based results of the screens are found in **Supplementary Table 1**
Genes (20): ARID2, ATMIN, C1R, CARNMT1, CCDC117, CD200R1, CST8, DENND1B, FAM209A, MBTPS2, PABIR1, PRMT3, RHNO1, SCAF1, SHLD1, SRSF1, TP53BP1, TRAT1, U2AF1, UIMC1

Column: NIHMS77774-supplement-Sup_Table_1.xlsx-Venn_diagram-Unnamed_4; NIHMS77774-supplement-Source_Data_Fig__1.xlsx-Fig_1a-Unnamed_2
Caption: a hemizygous BRCA1 frameshift mutation. The gene-based results of the screens are found in **Supplementary Table 1**
Genes (20): ATMIN, ATP5MJ, CASC3, CDIP1, FAM90A1, H2AX, HOXC6, MDC1, MRPL3, NDUFB4, OR51A7, RIF1, RNF168, RNF8, SCAF1, SHLD1, TMEM116, TMEM70, TP53BP1, VOPP1

Column: NIHMS77774-supplement-Sup_Table_1.xlsx-Venn_diagram-Unnamed_6; NIHMS77774-supplement-Source_Data_Fig__1.xlsx-Fig_1a-Source_data_Fig_1a
Caption: a hemizygous BRCA1 frameshift mutation. The gene-based results of the screens are found in **Supplementary Table 1**
Genes (20): ADCYAP1R1, BFAR, CHCHD3, CNKSR2, DOP1B, GALNT8, HERPUD1, IAPP, ITGB1, KRTAP1-3, LCN2, NFE2L2, PAPOLG, PARP1, PRND, RABGAP1, RPS4Y2, SETX, SHLD1, TP53BP1

Column: NIHMS77774-supplement-Sup_Table_3.xlsx-data_matrix-PREY
Caption: mass spectrometry (IP-MS) to expand the interaction network surrounding these proteins (Fig. 1f and **Supplementary Table 3**)
Genes (56): ACSL3, AFG3L2, ALDH3A2, ARL1, BIN3, CCAR2, CDIPT, CHAMP1, COASY, DCAKD, DNAJA3, DNMBP, EIF3CL, ESYT2, FAM50A, FAR1, GTF2F2, GTF2I, HLA-C, IFNGR1, IGF2R, LEMD3, MAD2L2, MAIP1, MLLT11, NCSTN, NDUFAF4, NDUFS2, NDUFS8, NPTN, OTUD5, PGRMC1, POGZ, PON2, PRR12, PTGES2, QPCTL, QSOX2, RAB6A, REV3L, RFC4, RFC5, SCO2, SHLD1, SHLD2, SHLD3, SLC25A1, SLC27A2, SLC3A2, SPINT2, SYDE1, TMEM9, TRIP13, WBP2, YME1L1, ZFR

Column: NIHMS77774-supplement-Sup_Table_6.xlsx-human-targeting_gene
Caption: confirmed by PCR amplification and TIDE analysis33 (for primers used for genomic PCR, see **Supplementary Table 6**)
Genes (8): ATMIN, BRCA1, MAD2L2, RNF168, RNF8, SCAF1, SHLD1, SHLD2
